Paper: PMC9138157 (part 1 of 2)
Gene lists read by software from the paper's tables and supplementary files (Rummagene). Names were converted to human gene symbols, whatever the organism studied; row order is not kept.

Column: peerj-10-13250-s004.xlsx-Peak-associated_genes-Differential_peak-associated_genes
Caption: identified by using the IDR, with 29,950 and 36,031 reproducible peaks identified in SAT (**Table S4-1**)  Analysis of the H3K27Ac ChIP-seq data  Click here for additional data file
Genes (1345): AAK1, AARS2, ABCA4, ABCA5, ABCA6, ABCA8, ABCA9, ABCC5, ABCG2, ABHD12, ABI2, ABI3BP, ABL1, ABLIM3, ABR, ACADM, ACAP2, ACCSL, ACE, ACLY, ACO2, ACOT7, ACSS1, ACSS3, ACTN4, ACTR3, ACVR1B, ACVRL1, ADA, ADAM11, ADAM28, ADAM33, ADAMTS10, ADAMTS15, ADAMTS17, ADAMTS2, ADCK2, ADCY2, ADCY9, ADCYAP1R1, ADGRD1, ADGRE5, ADGRV1, ADM, ADRA1A, AEN, AFF1, AGAP1, AGO2, AGT, AGTR1, AKT2, ALAS1, ALPK2, ALX1, AMOTL2, ANGPT4, ANKDD1B, ANKHD1, ANKRD40CL, ANPEP, ANTKMT, ANTXR2, ANXA2, ANXA4, APBB2, APOD, APOE, ARAP1, ARHGAP10, ARHGAP12, ARHGAP22, ARHGAP23, ARHGAP26, ARHGAP27, ARHGAP31, ARHGAP35, ARHGEF10L, ARHGEF3, ARHGEF6, ARID1B, ARID5B, ARL15, ARL2BP, ARL3, ARMC2, ARMC5, ARMH3, ARNT2, ARPC5, ARSJ, ASAP3, ASB5, ASCC1, ASPA, ASPDH, ATF6, ATOH7, ATOSA, ATP11A, ATP2B2, ATP2B4, ATP6V0D1, ATP6V1A, ATP6V1G1, ATP8B1, ATP8B4, ATP9A, ATXN1, ATXN7L1, AUNIP, B3GNT2, B4GALT5, BABAM2, BACH2, BANP, BAZ1A, BBS9, BBX, BCAR1, BCAS1, BCKDHB, BCL11B, BCL7A, BCO1, BCR, BDKRB2, BFAR, BFSP2, BHLHE41, BICC1, BICRA, BICRAL, BIN3, BLNK, BMAL2, BMP4, BMPER, BNC2, BRD4, C10orf105, C1QTNF1, C1QTNF7, C1orf232, C6, C9orf43, CA12, CA6, CACNA1E, CACNA1H, CALCOCO2, CALD1, CAMK4, CAMTA2, CANT1, CAPN10, CARM1, CARMIL2, CARNMT1, CASP7, CAT, CAV1, CBFA2T3, CBLC, CBX8, CCDC12, CCDC146, CCDC152, CCDC170, CCDC33, CCDC6, CCDC69, CCDC80, CCDC90B, CCDC92, CCL2, CCN5, CCNA1, CCNG2, CCNL1, CCR7, CCT2, CD180, CD248, CD302, CD44, CD53, CD80, CD9, CDC14A, CDC37, CDC42EP4, CDC50A, CDH11, CDH13, CDH20, CDH23, CDH5, CDHR2, CDK13, CDKL1, CDKN2A, CDO1, CDON, CDS1, CDX1, CELF2, CENPP, CEP112, CEP170, CERCAM, CERS4, CFAP45, CFAP99, CHD7, CHMP7, CHRNA1, CHRNA4, CIART, CILK1, CILP, CISH, CITED2, CLCA4, CLDN3, CLEC16A, CLMP, CLU, CMIP, CMKLR1, CNNM4, CNOT9, CNTFR, CNTN3, COG5, COIL, COL10A1, COL12A1, COL15A1, COL1A1, COL1A2, COL27A1, COL28A1, COL3A1, COL4A2, COL5A1, COL5A2, COL6A1, COL6A3, COL8A2, COLEC12, CORO1C, CORO2B, COX17, CPED1, CPNE8, CPQ, CPXM2, CRABP2, CRCP, CREB3L1, CREB3L3, CREB5, CREM, CRIM1, CRISPLD2, CROCC2, CRPPA, CRTAP, CRTC3, CRY2, CRYM, CSF1R, CSF3, CSNK1D, CSRP1, CTIF, CTNNBIP1, CTSB, CTSS, CTTNBP2NL, CUBN, CUX1, CXCL2, CXCR4, CXXC5, CYB5R3, CYBRD1, CYP27A1, CYP4V2, CYP7B1, CYTH3, DAAM2, DAB2, DAB2IP, DACH1, DAPK1, DBP, DCLK1, DCN, DCTN2, DDAH1, DDR2, DDX20, DDX21, DDX49, DECR1, DERL1, DHRS1, DIAPH1, DISP1, DLC1, DLGAP1, DLGAP3, DLL1, DLL4, DMRT2, DMRTC2, DNAAF11, DNAAF2, DNAJB1, DNAL4, DNASE1L1, DNM2, DNM3, DOCK4, DOCK9, DOT1L, DPF1, DPF3, DPH6, DPYD, DST, DUSP5, DYM, DYNC1I1, DYNC2I1, DYSF, E4F1, EBF1, EBF2, EBF3, ECE1, ECM2, EDEM2, EEIG2, EEPD1, EFCAB11, EFEMP1, EFHB, EGFLAM, EGFR, EGR1, EGR3, EIF3M, EIF4E3, EIF4G3, ELL, ELMO2, ELN, EMC3, EMID1, EMILIN2, EML1, EMX2, EN1, ENGASE, ENPP2, ENTPD1, EPB41L2, EPB41L3, EPC1, EPHB3, EPS8L2, ERAP2, ERCC3, ERG, ERG28, ERGIC1, ERP27, ESAM, ESR1, ETV3, ETV4, ETV6, EVA1C, EXOC3L1, F2RL2, FADS2, FAH, FAM110D, FAM114A1, FAM117A, FAM170B, FAM180B, FAM194C, FAM20A, FAM20C, FAM89A, FAT1, FBL, FBLN1, FBLN2, FBLN5, FBLN7, FBRSL1, FBXL13, FBXL19, FBXO22, FBXO32, FCHSD2, FDFT1, FGD5, FGF1, FGF10, FGF12, FGF18, FGFR1, FGL2, FHIP1B, FHIP2B, FHL2, FIBIN, FIGN, FIGNL1, FKBP10, FKBP5, FKBPL, FLNC, FLT1, FLVCR2, FMNL2, FNBP1, FNDC3B, FOS, FOSB, FOSL2, FOXC1, FOXK1, FOXN3, FOXO1, FOXP2, FRMD4A, FRMD6, FRRS1, FSCN1, FST, FSTL1, FTL, FUT8, FUZ, FYB1, FYCO1, FYN, FZD1, FZD2, FZD4, G3BP2, GABRG2, GALK2, GALNTL5, GASK1A, GASK1B, GATA2, GATA6, GATAD2A, GATM, GBE1, GCNT2, GCNT3, GFUS, GGN, GGT5, GHR, GIT1, GKAP1, GLI2, GLI3, GLIPR1, GLIS3, GMDS, GNA12, GNAZ, GNB1, GNGT1, GOLIM4, GP5, GPAT4, GPNMB, GPR135, GPR17, GPR39, GPR4, GPRC5D, GPX3, GRK5, GRWD1, GSN, GSTO2, GSTZ1, GTF2F2, GTF2I, GXYLT2, H1-2, HAAO, HAO2, HCRTR1, HDAC4, HDAC9, HDHD5, HDIP1, HEMK1, HIF3A, HIPK2, HJV, HM13, HMGN3, HNRNPUL1, HOMER1, HOXA10, HOXB9, HOXC4, HOXC6, HOXD1, HOXD3, HPGD, HPSE, HPSE2, HS1BP3, HSPBP1, HSPG2, HSPH1, HTR4, HTRA1, ICA1L, IFNLR1, IFT38, IGF1, IGF2BP2, IGFBP2, IGFBP4, IGFBP5, IL10RB, IL12RB1, IL16, IL1R1, IL34, IL7R, ILK, INHBB, INO80, INPP4A, INPP5A, INTS1, INTS3, IPO11, IPPK, IQGAP2, IRF2, IRS1, IRX1, IRX2, IRX3, IRX5, ISCU, ITGA1, ITGA5, ITGA9, ITGB3, ITGB4, ITGB6, ITIH5, ITPR2, ITPRIPL1, ITSN1, JADE1, JAKMIP2, JAML, JARID2, JAZF1, JMJD1C, JPH4, KANK2, KAZN, KCNAB2, KCNE4, KCNJ16, KCNK13, KCNK3, KCNQ1, KCNQ3, KCTD12, KCTD4, KCTD9, KDM4B, KDSR, KERA, KIAA0513, KIAA2012, KICS2, KIRREL1, KLF6, KLF7, KLHDC2, KLHDC8A, KLHL3, KMT2C, KMT5A, KRABD3, KSR1, L3MBTL3, LAMA3, LAMA4, LAMB1, LAMC1, LAPTM4A, LAPTM4B, LAT2, LDB2, LGALS3, LHFPL2, LHFPL6, LIMCH1, LIMK1, LIPC, LITAF, LMCD1, LMNA, LMNTD1, LMX1A, LMX1B, LNX1, LONP2, LOX, LOXL2, LPAR1, LPIN1, LPP, LRFN3, LRIG1, LRIG3, LRP11, LRP5, LRP6, LRRC10B, LRRC2, LRRC32, LRRC70, LRRC75A, LRRC8C, LRRFIP2, LRRK1, LSP1, LTBP1, LTBP2, LUM, LURAP1L, LVRN, LYRM1, MAB21L3, MAGI2, MAMDC2, MAML2, MAP1A, MAP1B, MAP3K13, MAP3K14, MAP3K4, MAPK10, MAPK11, MARK2, MASP1, MAST4, MAT2B, MBD1, MBP, MCAM, MCF2L2, MCM2, ME3, MED15, MED25, MED9, MEDAG, MEF2D, MEGF6, MEIS1, MEIS2, METTL24, METTL8, MFAP2, MFHAS1, MGST1, MICAL3, MIF, MINDY4, MISP, MKNK1, MKX, MLH1, MLIP, MME, MMEL1, MMP14, MMP2, MMP27, MOB3C, MPC2, MPPE1, MRC1, MRC2, MRGPRF, MRPL33, MRPL4, MRPL45, MRTFA, MRTFB, MSMB, MSN, MTHFD1L, MTR, MTUS2, MUL1, MXRA8, MYB, MYH14, MYLK, MYMK, MYO3B, MYOC, MYOM3, MYORG, MYRFL, NAGS, NALCN, NAPSA, NAV1, NAV2, NAV3, NCAPH, NCF2, NCOA7, NDUFAF6, NDUFS2, NECTIN4, NEDD9, NETO2, NEU3, NFATC2, NFIA, NFIC, NFILZ, NFIX, NFKBIA, NFKBIL1, NHLRC3, NIBAN2, NID1, NIPAL2, NISCH, NKX1-2, NME1, NMT1, NOD2, NOL4L, NOLC1, NOS3, NOSTRIN, NOTCH2, NOVA2, NPAS1, NPC1, NPEPPS, NPSR1, NR1D1, NR1I3, NRBP2, NREP, NRROS, NSD3, NSMCE2, NT5DC1, NTM, NUPR1, OAF, ODC1, OLFML2A, OLFML3, OPTN, OSBPL1A, OSBPL5, OSBPL6, OSR1, OTUB2, OXNAD1, P3H4, P4HA1, PACC1, PACSIN3, PAK1, PALLD, PALM2AKAP2, PAPPA2, PARD3, PARD6B, PARP8, PARVA, PARVB, PBX1, PC, PCDH1, PCDH9, PDCD4, PDE2A, PDE3A, PDE4B, PDE7B, PDGFRA, PDGFRL, PDLIM1, PDLIM7, PDPR, PDSS1, PDZRN3, PEBP4, PECAM1, PELI1, PENK, PEX2, PFDN1, PGAP4, PGS1, PHF7, PHLDA2, PHLDB2, PHLPP1, PICALM, PID1, PIK3AP1, PIK3C2B, PIK3R1, PIK3R6, PINK1, PIP4P2, PIR, PITPNM2, PITX3, PKD1, PKD2L1, PLA1A, PLA2G4E, PLAU, PLB1, PLBD1, PLCG2, PLD1, PLEC, PLEK, PLEKHA2, PLEKHA6, PLEKHD1, PLEKHF1, PLEKHG1, PLEKHG5, PLEKHH2, PLEKHM3, PLOD1, PLSCR4, PLVAP, PLXDC1, PLXDC2, PLXNA1, PLXNA2, PLXNA4, PMP22, POC1A, POLI, POLR3H, POPDC2, PPA1, PPAN, PPARA, PPARG, PPARGC1A, PPFIA1, PPFIBP2, PPL, PPM1E, PPM1H, PPP1R13L, PPP1R14A, PPP1R21, PPP2CA, PPP2R1B, PPP2R2A, PPRC1, PPTC7, PRDM2, PRELP, PRICKLE2, PRKACB, PRKAG2, PRKCE, PRKCSH, PRMT8, PRNP, PRPF6, PRR16, PRRX1, PRRX2, PRSS16, PRSS22, PRUNE1, PSAP, PSD3, PTAFR, PTBP3, PTGFR, PTGR1, PTK2B, PTK7, PTP4A1, PTPDC1, PTPN1, PTPN13, PTPN2, PTPN5, PTPRE, PTPRG, PTPRM, PTPRS, PTPRU, PURA, PWWP3A, PXDN, PXYLP1, QDPR, QTMAN, RAB22A, RAB30, RAB3IL1, RAB40B, RAB8B, RAD51B, RAD52, RADIL, RAI1, RALGPS1, RAMP1, RAPGEF1, RAPGEF5, RASAL1, RASGEF1B, RASGRF2, RASGRP4, RASIP1, RASSF3, RBFOX1, RBFOX2, RBFOX3, RBKS, RBM10, RBM47, RBMS1, RCBTB2, REEP3, REM1, RET, REV1, RFC1, RFTN1, RFX2, RGCC, RGMA, RGS10, RGS16, RGS3, RGS6, RGS7BP, RHBDF2, RHOJ, RIN2, RIPK3, RIPOR1, RIPOR2, RIPOR3, RND1, RNF112, RNF114, RNF144B, RNF145, RNF19A, RNF216, ROBO2, ROBO3, ROR2, RORA, RPL15, RPL31, RPL7A, RPRM, RPS6KL1, RPTOR, RPUSD3, RRM1, RSPO3, RSRC1, RTKN, RTN2, RUNDC3A, RUNX2, RXRA, RYR2, S100A5, S100Z, SAMD5, SAP30BP, SARDH, SASH1, SCD, SCD5, SCFD2, SCIMP, SCMH1, SCML4, SCNN1A, SDC2, SDCCAG8, SDHC, SDK1, SELENOP, SELENOV, SEMA3D, SEMA3F, SEMA6B, SEMA7A, SEPTIN1, SEPTIN7, SEPTIN9, SERGEF, SERPINF1, SERPINH1, SERTAD2, SESN1, SESN3, SETBP1, SETD7, SFRP1, SFTPD, SH2D3C, SH3BP5, SH3PXD2A, SH3PXD2B, SH3RF2, SHANK3, SHD, SHE, SHISA3, SHLD1, SHROOM4, SIGIRR, SIRPB2, SIX1, SKI, SLC16A12, SLC16A7, SLC16A9, SLC1A2, SLC1A3, SLC1A7, SLC22A23, SLC22A7, SLC25A44, SLC27A3, SLC28A1, SLC29A3, SLC35E2B, SLC36A1, SLC38A12, SLC43A2, SLC4A1AP, SLC4A4, SLC5A10, SLC67A1, SLC6A2, SLC6A6, SLC71A2, SLC7A1, SLC7A2, SLC7A7, SLC8A1, SLC8B1, SLC9A8, SLC9A9, SLCO4A1, SLCO5A1, SMAD1, SMAD3, SMAP1, SMG6, SMG9, SMPDL3A, SMTN, SMYD4, SNAI1, SNAI2, SNAP25, SNCAIP, SNRK, SNRPD1, SNTB2, SNX22, SNX24, SNX29, SNX30, SNX33, SNX6, SNX8, SNX9, SOD3, SORBS1, SOX17, SOX18, SOX5, SP3, SP5, SPARC, SPIDR, SPNS1, SPNS2, SPON1, SPON2, SPRED3, SPRING1, SPRY1, SPRYD3, SPSB1, SPSB4, SPTAN1, SPTBN1, SQSTM1, SRSF3, SS18, SSBP3, SSTR3, ST7L, STAC3, STAT3, STIM1, STMN4, STOX2, STX1B, STX3, SUGCT, SULF1, SUN1, SUSD6, SVIL, SYAP1, SYBU, SYN2, SYN3, SYNE2, SYNE3, SYNJ1, SYNJ2, SYNPO, SYT7, TACC2, TAFA1, TAL1, TANC2, TANGO2, TBC1D1, TBC1D20, TBC1D22A, TBC1D2B, TBC1D31, TBC1D5, TBR1, TBX18, TBX2, TBXA2R, TCF23, TCF4, TCF7L2, TCHP, TEAD1, TEAD2, TEAD4, TEF, TENM3, TES, TG, TGFB2, TGFB3, TGFBI, TGFBR3, TGM2, THBS2, THOP1, THPO, THRB, THSD1, THY1, TICAM1, TIMP3, TIPE1, TIPE2, TLN2, TM6SF1, TMBIM6, TMC6, TMCC1, TMCC3, TMED10, TMEM135, TMEM138, TMEM236, TMEM266, TMEM54, TMEM59L, TMEM61, TMEM82, TMEM92, TNFAIP6, TNFRSF11A, TNFRSF9, TNFSF15, TNIK, TNRC6B, TNS1, TNS4, TOM1L2, TOR2A, TP53INP1, TPCN1, TPM1, TPM4, TPPP, TPRG1, TPST1, TPX2, TRAF3IP2, TRAK1, TRAM2, TRAPPC9, TRDMT1, TREML2, TRIB2, TRIM44, TRIP12, TRPC4AP, TRPM3, TSEN54, TSPAN1, TSPAN15, TSPAN5, TTC1, TTC21A, TTC28, TTC7B, TTLL1, TTLL5, TTLL9, TTYH3, TUBB, TULP3, TVP23A, UBE2V2, UBE3D, UBL7, UBOX5, UBTD1, UCK2, UPP1, USP10, USP54, UVRAG, VAC14, VAMP5, VASN, VAV2, VAV3, VCAN, VCL, VDAC1, VGLL3, VPS13D, VPS53, VSIG8, VSTM4, VTN, VWA8, VWF, WASF2, WASF3, WDFY2, WDFY4, WDR24, WDR36, WDR70, WEE1, WHR1, WNT10B, WNT2B, WT1, WWOX, XPO7, XXYLT1, XYLT1, YIPF1, ZBTB20, ZBTB45, ZC2HC1B, ZC3H12D, ZCCHC14, ZCCHC24, ZCCHC4, ZDHHC1, ZDHHC14, ZDHHC18, ZDHHC7, ZEB1, ZFHX3, ZFHX4, ZFYVE1, ZHX2, ZHX3, ZIC1, ZIC4, ZNF184, ZNF274, ZNF385D, ZNF423, ZNF502, ZNF516, ZNF532, ZNF536, ZNF606, ZNF618, ZNF628, ZNF660, ZP4, ZSCAN23

Column: peerj-10-13250-s004.xlsx-overlapped_genes-Gene_symble
Caption: identified by using the IDR, with 29,950 and 36,031 reproducible peaks identified in SAT (**Table S4-1**)  Analysis of the H3K27Ac ChIP-seq data  Click here for additional data file
Genes (103): AAK1, ABCA5, ACADM, ACAP2, ACSS3, ACTR3, ACVR1B, ADAMTS2, AFF1, AGAP1, ARHGAP26, ARHGEF3, ARID1B, ARMC5, ARPC5, BANP, BCL11B, BFAR, BRD4, CDHR2, CERS4, CLEC16A, COL5A1, CRTAP, CRYM, CYP4V2, DLGAP1, DNM2, DOCK9, DYSF, EBF1, EBF3, EEPD1, EGFR, FGF12, FKBP5, FRMD4A, FUT8, GLI3, GPR135, GPR39, HPGD, HTRA1, ITPRIPL1, KCNQ3, KDSR, KLF7, LDB2, LMCD1, LMNA, LPP, MAGI2, MAML2, MCF2L2, MEDAG, MPPE1, MTR, MYLK, NAV2, NCOA7, NFKBIA, NR1D1, PBX1, PDCD4, PDE2A, PDE4B, PDPR, PHLPP1, PLD1, PLXNA4, PPFIBP2, PPP1R21, PRKACB, PSD3, QTMAN, RAD52, RAPGEF5, RBKS, REV1, RIN2, ROR2, RYR2, SASH1, SERTAD2, SH3PXD2B, SKI, SLC29A3, SMAP1, SPIDR, SPSB1, STAT3, TBC1D1, THOP1, TNIK, TRAPPC9, TRIP12, TSPAN15, TTC28, VAV3, VSTM4, VWA8, ZHX3, ZNF536

Column: peerj-10-13250-s003.xlsx-Gene_Symble-Gene_symble
Caption: and V-SVF. We identified 1261 significantly different DHSs (P < 0.01) (Fig. 2A and **Table S3-1**)  The genomic location and annotation of differential DHSs  Click here for additional data file
Genes (787): A2M, AAK1, ABCA5, ABCB10, ABCD3, ABHD18, ABI1, ACADM, ACAP2, ACER3, ACO1, ACOD1, ACOT9, ACOXL, ACSS3, ACTR2, ACTR3, ACTR8, ACVR1B, ADAM19, ADAMTS18, ADAMTS2, ADAMTS20, ADAP1, ADCY7, ADISSP, ADRB1, AEBP2, AFF1, AFF4, AGA, AGAP1, AGTPBP1, AHI1, AKAP8L, AKIRIN1, ALDOB, ANKRD16, ANKZF1, ANLN, ANO3, AP2B1, APLP2, APPL2, AQP11, ARB2A, ARFGEF1, ARGLU1, ARHGAP26, ARHGEF3, ARID1B, ARID3B, ARL5A, ARMC10, ARMC5, ARPC5, ARPP21, ASTN1, ATAD2B, ATG4A, ATL2, ATP23, AXL, B3GNT3, B9D2, BAG2, BANP, BARHL2, BCAS3, BCAT1, BCL11A, BCL11B, BCL2L1, BFAR, BICDL1, BIRC3, BLOC1S4, BMPR2, BOLL, BPIFA2, BRD4, BSN, BSPRY, BTG1, BTG3, BTRC, C2CD2, CACNA1D, CACNB4, CACUL1, CALR3, CAMK2B, CAMTA1, CAPRIN2, CASP3, CASTOR1, CAVIN1, CC2D1B, CCDC138, CCDC148, CCDC82, CCDC9, CCNYL1, CCT3, CD81, CDADC1, CDC25C, CDC42EP2, CDHR2, CDK5RAP3, CDKN2AIP, CDKN3, CELF4, CEMIP2, CEP57L1, CEP95, CERS4, CERS6, CFAP20, CFAP251, CFAP299, CFAP61, CGGBP1, CHERP, CHI3L2, CHKA, CHRNB1, CHST1, CHSY1, CIMIP1, CKAP2, CLEC16A, CLPB, CMSS1, CNOT8, CNST, COL13A1, COL26A1, COL4A6, COL5A1, COLEC11, COMMD3, COP1, CORO2A, COX20, CPAP, CREBRF, CRK, CRTAP, CRYM, CRYZL1, CSMD1, CSNK1G1, CTNND2, CUX2, CYCS, CYLC1, CYP4V2, DAB1, DARS2, DBI, DBNDD2, DCAF8, DCC, DCTD, DCTN5, DCTPP1, DDB2, DDI2, DDX59, DEGS2, DENND11, DENND4B, DGUOK, DHODH, DHRS3, DHX9, DIP2B, DIP2C, DLGAP1, DMTF1, DMXL2, DNAH17, DNER, DNM2, DNMT1, DOCK3, DOCK7, DOCK9, DPP10, DPP9, DSCAM, DTYMK, DUSP1, DUSP11, DYNC1LI1, DYSF, EBF1, EBF3, ECH1, ECI2, EDEM1, EEA1, EEFSEC, EEIG1, EEPD1, EGFR, EIF4A3, EIF4E, EIF4EBP2, EIF4ENIF1, EIF5B, EIF6, ELK4, ELOVL4, ELOVL5, ELOVL6, EPB41L4A, EPB41L4B, EPC2, EPOP, ERLIN2, ERO1B, ESYT1, EVI5L, EXD2, EXPH5, EXTL3, FAM135B, FAM162A, FAM168B, FAM174A, FAM185A, FAM53C, FAM76A, FAM76B, FAR2, FAT2, FAXDC2, FBRS, FBXO21, FBXO39, FBXO42, FCGRT, FCHO2, FGF12, FGF16, FGGY, FHIP1A, FILIP1L, FKBP5, FNIP1, FOXF1, FOXP4, FRAS1, FRMD4A, FSTL4, FTHL17, FUT8, FZR1, G3BP1, GABPA, GABRA1, GADD45A, GAP43, GARRE1, GATAD2B, GATB, GCLC, GDPD5, GFI1B, GGT6, GIMAP4, GLCCI1, GLE1, GLG1, GLI3, GLP2R, GLS, GLYR1, GNA13, GNAL, GNAQ, GOLGA7, GOLM2, GPBP1L1, GPI, GPR135, GPR156, GPR39, GPR68, GRID1, GRIN3A, GRK2, GRM7, GSAP, GTPBP4, GTPBP8, GYS1, HACD1, HACL1, HECA, HGS, HIC2, HIP1R, HIPK3, HIVEP1, HK3, HMG20B, HMGCS1, HNRNPR, HPCAL1, HPGD, HS3ST5, HSDL1, HSP90B1, HSPA12A, HSPA4, HSPA8, HSPBAP1, HSPE1, HTRA1, HYCC1, ICAM2, IFI6, IFNAR1, IFT25, IFT52, IFT57, IGSF3, IGSF8, IL6ST, IMMT, IPO5, IQCE, IQGAP1, IQSEC2, IREB2, ISOC1, ITFG1, ITPRID2, ITPRIPL1, JMY, JPT2, KCNG2, KCNIP3, KCNIP4, KCNMA1, KCNQ3, KCNQ5, KCTD7, KDM7A, KDSR, KHDRBS1, KIAA0408, KIAA1549L, KIAA2013, KIFC1, KIRREL3, KLF13, KLF14, KLF7, KLHDC4, KLHL29, KLHL32, KLHL33, KPNA4, KRAS, LARS2, LDB2, LIFR, LIG4, LIMA1, LIPT2, LMCD1, LMNA, LPP, LRFN2, LRRC20, LSAMP, LSM14B, LTBR, LUZP1, MACROD2, MAGI2, MAML2, MAN1C1, MAP2K6, MAP3K8, MAPK8, MBOAT1, MCF2L2, MCM6, MCMBP, MDGA1, MDM2, MED13L, MEDAG, MEGF11, MERTK, MIDN, MITF, MLF2, MLLT1, MMD, MMS22L, MOGAT2, MPND, MPPE1, MPRIP, MRPL16, MRPL19, MSI2, MT1A, MTMR3, MTR, MVB12A, MXD4, MYLIP, MYLK, MYO1D, MYO9A, N4BP1, NABP1, NABP2, NACC1, NAV2, NCALD, NCAM1, NCBP2, NCOA1, NCOA7, NCOR2, NDUFB2, NDUFB4, NEDD4L, NEK7, NELFA, NEMP2, NEUROG2, NFKBIA, NFKBIZ, NFYA, NHS, NINJ1, NMT2, NOG, NOS1AP, NR1D1, NR3C1, NR3C2, NR4A1, NRDC, NRIP1, NRP2, NTSR1, NUB1, NUCLEOLIN, NUDT19, NUP153, NYX, OGDH, OPCML, OR51S1, OSBPL3, OSTM1, OTUD1, OTUD3, OTULIN, PABPN1, PAQR8, PBX1, PCF11, PCGF3, PCMTD1, PCNP, PDCD4, PDE2A, PDE4B, PDE4D, PDIA6, PDIK1L, PDPR, PDS5A, PGAM1, PGAP2, PGBD2, PGM2L1, PGP, PHF12, PHF21A, PHLPP1, PHLPP2, PIEZO2, PIK3CB, PIM2, PITPNA, PKD2, PKNOX2, PKP4, PLCL2, PLD1, PLEKHA7, PLXNA4, PLXNC1, PMFBP1, PMS2, PNRC1, PNRC2, POLA1, POLDIP3, POLR2E, POMT2, PPFIBP2, PPID, PPM1G, PPP1CB, PPP1R21, PPP1R3B, PPP1R3C, PRDM15, PRDM4, PRKACB, PRKD1, PRKN, PRMT3, PROX1, PRP4K, PRRG3, PRSS55, PSD3, PSMA1, PSMC4, PSMD6, PSMD8, PSPC1, PSTK, PTGIS, PYGM, QRICH2, QSOX1, QTMAN, R3HDML, RAB28, RAB2A, RAB31, RAB5A, RAB6A, RAB7A, RABEP1, RAD52, RALGAPA2, RALY, RAPGEF4, RAPGEF5, RASA3, RASGEF1C, RBKS, RBM14, RBM15B, RCAN1, REV1, RIC8B, RIN2, RMND5B, RNASEK, RNF152, ROCK1, ROCK2, ROR2, RPN1, RPRD2, RPS6KA1, RPS6KA5, RRBP1, RRN3, RRP15, RSAD1, RTL6, RTN4, RYR2, SACS, SAG, SAMD4B, SAP130, SART1, SASH1, SCAF11, SCARF1, SEC24D, SEC61A2, SEC62, SEC63, SEL1L, SEMA3C, SERF2, SERINC5, SERTAD2, SH2B3, SH3GL1, SH3GLB1, SH3KBP1, SH3PXD2B, SHQ1, SIAH2, SIMC1, SIPA1L2, SKI, SKIC8, SKIL, SLAIN2, SLC22A16, SLC25A25, SLC29A3, SLC2A13, SLC30A5, SLC38A10, SLC38A6, SLC39A11, SLC60A1, SLC7A5, SLTM, SMAD5, SMAP1, SMYD3, SND1, SNRNP25, SNTG1, SNX7, SOCS4, SON, SPATS2, SPIDR, SPINK6, SPOCK3, SPRYD7, SPSB1, SREBF2, SRF, SRGAP3, SRM, SS18L2, SSBP2, SSR1, ST18, ST6GALNAC3, STARD4, STARD5, STARD7, STAT3, STAU2, STIM2, STK11, STK17A, STK17B, STK24, STK38L, STOML1, STT3B, STX18, STX2, STX7, STXBP3, SUCLG2, SUCO, SUMO2, SUOX, SUZ12, SYT9, TANGO6, TBC1D1, TBC1D19, TBK1, TBX1, TBX3, TCERG1L, TDRD6, TEX2, TFAP4, TFEB, THEM5, THOP1, THRAP3, THUMPD3, TIGAR, TIPRL, TM9SF2, TMC3, TMED5, TMED9, TMEM131L, TMEM150A, TMEM160, TMEM185B, TMEM50B, TNIK, TOB1, TPD52, TPGS2, TPRG1L, TRAF3IP3, TRAF6, TRAPPC9, TRIM71, TRIM9, TRIP12, TRIR, TRMT6, TRPM7, TRPV5, TSC22D2, TSHR, TSPAN15, TSSC4, TTBK2, TTC28, TTC3, TTLL11, TWF1, UBALD2, UBE2D2, UBE2D3, UBE2D4, UBR4, UBTD2, UBXN11, UCHL5, UGP2, UNG, USF3, USP12, USP22, USP25, USP28, UST, UTP18, VAPA, VAT1L, VAV3, VEZT, VIL1, VIRMA, VPS35, VPS37C, VPS41, VPS72, VSTM2L, VSTM4, VTCN1, VWA8, WAPL, WDR1, WDR25, WDR37, WDTC1, WNK1, WNK2, WRNIP1, YPEL2, ZBTB14, ZBTB24, ZBTB37, ZCCHC9, ZDHHC13, ZDHHC20, ZHX1, ZHX3, ZKSCAN5, ZMYND11, ZNF135, ZNF143, ZNF169, ZNF202, ZNF217, ZNF331, ZNF341, ZNF385C, ZNF454, ZNF536, ZNF664, ZNF697, ZNF771, ZNF804B, ZNF853, ZNRF2, ZSCAN29, ZSWIM8
